Paper: PMC13217883 (part 2 of 2)
Gene lists read by software from the paper's tables and supplementary files (Rummagene). Names were converted to human gene symbols, whatever the organism studied; row order is not kept.

Column: mmc3.xlsx-SE-C929-geneSymbol
Genes (750): AAK1, AAMDC, ABCB4, ABCC2, ABCC6, ABHD11, ABHD12B, ABHD2, ABI3BP, ABITRAM, ABL2, ACAN, ACAP2, ACOT9, ACTN2, ACTR10, ACY1, ADAM15, ADAM17, ADAM33, ADAMTSL1, ADD2, ADGRE5, ADGRL2, AGBL3, AGBL5, AIM2, AKAP1, AKAP13, AKR1C3, ALS2CL, AMN1, AMPD3, ANK1, ANKDD1B, ANKRD10, ANKRD24, ANKRD36C, ANO1, ANO4, ANXA2, AP1S3, AP2M1, AP3S2, AP4M1, APP, APPL1, ARAP1, ARFIP1, ARHGAP22, ARHGAP27, ARHGAP28, ARHGEF10, ARHGEF7, ARIH2, ARL1, ARMC2, ARMC6, ARPP21, ASAP2, ASPG, ATF2, ATG7, ATP11B, ATP13A4, ATP2A3, ATP6V1C2, ATP6V1D, ATP8A2, ATP9B, AURKA, AZIN2, B9D1, BAK1, BBS4, BCAT2, BCS1L, BDKRB1, BTBD19, C14orf93, C1S, C4orf36, CA14, CA5B, CACNA1C, CACNA1G, CACNA1H, CACNB1, CADPS, CADPS2, CALHM2, CAMK2D, CAMKK2, CAMTA2, CAPN14, CAPRIN1, CAPS2, CARF, CARMIL1, CASP6, CASP8, CAST, CATSPER2, CATSPERG, CBR4, CC2D2B, CCDC148, CCDC178, CCDC18, CCDC24, CCDC33, CCDC39, CCDC7, CCDC77, CCDC78, CCDC81, CCDC91, CCM2L, CD22, CD36, CD40, CD44, CD47, CDC14B, CDCA7, CDCA7L, CDHR3, CDKL3, CENPA, CENPK, CEP152, CEP57L1, CERS5, CES3, CES5A, CFAP119, CFAP276, CFAP299, CFAP44, CFAP61, CFAP92, CFAP96, CHRNA9, CHST10, CHURC1-FNTB, CLASP1, CLEC7A, CLHC1, CMC1, CNEP1R1, CNIH3, CNOT9, CNTNAP3B, COL11A1, COL25A1, COL8A1, COPZ2, CORO6, CPEB3, CPNE3, CRACR2A, CREM, CRLS1, CRY1, CRYBG3, CS, CSNK2A1, CTBP2, CTDSP2, CTSB, CXXC5, CYB561D1, CYP11A1, CYRIB, CYTL1, DAB1, DBI, DCAF17, DCDC2C, DCLRE1C, DCST2, DCTN2, DDIAS, DDX11, DECR1, DECR2, DENND1B, DENND1C, DENND2B, DENND3, DIP2A, DLG1, DLG2, DMKN, DNAAF11, DNAAF4, DNAH14, DNAH17, DNAH6, DNAH7, DNAI1, DNAI4, DNAI7, DNAJB4, DNAJC10, DNHD1, DOCK9, DRAM2, DTX2, DVL1, DZIP3, ECE2, EDN2, EEF1D, EFCAB6, EFEMP2, EFS, EGFL8, EI24, ELP2, EPB41L1, EPB41L2, EPN2, EPS8L2, ESRRG, ESS2, EVA1A, EVI5, EXO1, EXO5, EXOG, EZH2, FAM114A1, FAM13A, FAM151B, FAM156A, FAM177A1, FAM227B, FAM53A, FAR1, FAT1, FBXL13, FBXL5, FCER1G, FES, FGFR1, FGFR2, FGFR3, FGGY, FHAD1, FKBP14, FLACC1, FLNA, FLNB, FMNL1, FN1, FNDC1, FRS2, GABPB1, GALK2, GALNT14, GALT, GARNL3, GAS2, GATAD2A, GCFC2, GCNT1, GET1, GFI1B, GGA1, GIGYF2, GIMAP8, GIT2, GMFG, GNB1, GNB3, GNMT, GNPDA1, GOLM2, GOSR2, GPR161, GPRC5C, GRB10, GRHL3, GRIP1, GRK4, GSN, GSTO2, GTF2E2, GTPBP10, HABP4, HACL1, HAUS4, HCRTR1, HERC4, HESX1, HFM1, HHAT, HHATL, HMMR, HOMEZ, HRH2, HSD17B14, HYAL1, HYAL2, HYDIN, IAH1, IFNGR2, IFTAP, IKBIP, IL15, IL32, IL7R, IMMP1L, INO80E, INPP5B, INSIG2, INTS11, INTS6, INTU, IP6K2, IQCH, IQSEC1, IQUB, ITGA2B, ITGA6, ITGAE, ITGB3BP, KCNA1, KCNE3, KCNG1, KCNT2, KCTD20, KIAA1217, KIF13B, KIF16B, KIF24, KIF4A, KIF9, KIFC3, KLC1, KLHL6, KLK8, KNL1, KPNA5, LAMP2, LARP4, LCA5L, LCAT, LDLRAD4, LIPA, LLGL2, LMNA, LMO7, LRMDA, LRP2, LRRC36, LRRC9, LRRCC1, LRRFIP1, LSR, LYPD6B, LYSMD4, MAGEB17, MAMLD1, MAMSTR, MAN2B1, MAPK10, MARCHF8, MARK3, MAST4, MCEE, MCF2L, MCM9, MCTP1, MCTP2, MCTS1, MECOM, MEIS2, METTL23, METTL6, MFAP3L, MFGE8, MFSD12, MICOS10, MKI67, MLC1, MLLT10, MLPH, MNMIP1, MPP4, MRLN, MROH8, MRPL34, MRRF, MSANTD2, MSH5, MSRB3, MTHFD2L, MTMR1, MTMR7, MTRF1, MYB, MYCBP, MYH3, MYL12A, MYL5, MYO15A, MYO19, MYO1D, MYO5C, MYO6, MYO9B, MYRF, N4BP2L2, NAB1, NAGPA, NBEAL1, NBPF20, NDC1, NDRG2, NECTIN4, NEDD4L, NEIL1, NEK1, NEK7, NEMF, NFATC2IP, NFIB, NFYC, NHS, NID1, NLRP3, NME6, NME9, NMNAT3, NOL3, NPFFR2, NPIPB5, NR1H2, NRG1, NSD2, NSUN2, NTNG1, NUCB2, NUDCD3, NUDT13, NUF2, NUMA1, NUP214, NUP54, NUP93, OGFOD2, OPTN, OVCH1, P2RY6, PABIR3, PARPBP, PAX6, PCBP3, PCCA, PCDH18, PDCD5, PDE6B, PDLIM2, PDLIM5, PEAR1, PFKFB1, PFKL, PFKM, PGPEP1, PGRMC2, PHACTR2, PHAF1, PHGDH, PHLDB1, PHLPP2, PIGC, PIGN, PIGT, PIH1D2, PIP5KL1, PISD, PLAAT5, PLAGL1, PLD3, PLEKHA4, PLEKHA8, PLS3, PLXNB2, PODN, PODNL1, POLB, POLD1, POLL, POSTN, PPFIA1, PPFIBP1, PPIP5K2, PPOX, PPP1R13L, PPP6R3, PRCD, PRDM5, PRKAR2A, PRKD1, PRMT9, PRPSAP2, PRR5-ARHGAP8, PRR5L, PRSS12, PRSS23, PRUNE2, PSG4, PSMA3, PSMD12, PTCH2, PTER, PTGR1, PTK2, PTPN12, PWWP2A, PXN, RABGAP1, RABL2A, RABL2B, RAD17, RAD52, RANBP3, RAPGEF1, RAPGEF2, RASGRP1, RBM45, RDM1, REST, RGL2, RGS6, RGS9, RHEB, RMND1, RNASE1, RNF212, RNF34, RNF8, RNFT1, RNLS, ROBO3, RPGRIP1, RPS24, RRAGD, RRH, RSPH1, RSPO4, RSRP1, RUNX2, RYR3, S100A13, SACM1L, SCEL, SCGB2B2, SCLY, SCML1, SCUBE3, SEC31A, SELENBP1, SELP, SENP1, SERPINB6, SETD7, SFMBT1, SH3KBP1, SH3PXD2A, SHBG, SIDT2, SLC1A7, SLC25A45, SLC26A8, SLC29A1, SLC29A3, SLC35D2, SLC38A12, SLC38A9, SLC43A2, SLC51A, SLC6A4, SLC7A6, SLC7A7, SLC9A5, SLFN11, SLIT2, SMAD9, SMCO2, SMG1, SMPDL3A, SNRPF, SNX1, SNX17, SP140, SPAG16, SPATA9, SPATS2L, SPIN1, SPIN3, SPTBN4, SPTLC1, SRCAP, SRP19, ST7L, STAG2, STK33, STKLD1, STON1-GTF2A1L, STRADA, STRC, STX16, STXBP6, SUSD1, SVIL, SYBU, SYCP2L, SYNC, SYT7, SYTL1, SYTL4, SYTL5, TACC1, TADA2A, TAF15, TAF1D, TANGO2, TARBP1, TARDBP, TASOR2, TBC1D10B, TBC1D12, TBC1D15, TBCD, TBCEL, TBL1Y, TCAF2, TCF7, TEK, TESMIN, TFEC, TFIP11, TFPI, THAP6, TINF2, TIRAP, TJP1, TLE4, TMC4, TMCC1, TMEM119, TMEM144, TMEM14B, TMEM254, TMEM255B, TMPO, TMPRSS15, TMPRSS2, TNC, TNFSF13B, TNNT1, TNS1, TPCN1, TPM1, TPM2, TRABD2B, TRDMT1, TRIM16, TRIM46, TRIP12, TRMT11, TRPC7, TRRAP, TSC1, TSC22D4, TSEN2, TSNARE1, TSPAN14, TTC21A, TTLL3, TUBA1C, TVP23A, TYK2, UBE2C, UBE2E3, UBE2F, UBXN11, USF2, USP14, USP43, USP44, UTP4, UXS1, VOPP1, VPS13C, VPS29, VPS8, WDR20, WDR27, WDR31, WDR41, WDR44, WDR86, WDSUB1, WFDC3, WNK1, WNT2B, WSB1, XDH, XRRA1, XYLB, YJEFN3, YPEL5, ZBBX, ZBED11, ZBTB1, ZBTB21, ZBTB7C, ZC3H13, ZCWPW1, ZDHHC3, ZFAT, ZFY, ZMYM6, ZNF107, ZNF160, ZNF185, ZNF207, ZNF225, ZNF226, ZNF334, ZNF433, ZNF44, ZNF518A, ZNF519, ZNF559, ZNF559-ZNF177, ZNF568, ZNF573, ZNF611, ZNF680, ZNF714, ZNF785, ZNF789, ZNF814, ZNG1B, ZNG1E

Column: mmc3.xlsx-RI-C952-geneSymbol
Genes (21): ABHD11, CARD9, CLMN, COX7A1, CYP27B1, DGKA, F12, HAX1, ITGA2B, ITIH4, LGALS4, MUTYH, MYO15A, MYO15B, NAPEPLD, NFKBID, OLFML3, PSME1, RWDD2B, SPG7, TM7SF2
